Paper: PMC7529558
Gene lists read by software from the paper's tables and supplementary files (Rummagene). Names were converted to human gene symbols, whatever the organism studied; row order is not kept.

Column: TCA-11-2755-s001.xlsx-Supplementary_table_S1-gene
Caption: data of transcriptome sequencing are available via the following website: NCBI FTP: Address: ftp-private.ncbi.nlm.nih.gov (**Table S5**)  Table S1 The differentially expressed genes with q values for multiple corrections between five samples with MLN metastasis and other five samples without MLN metastasis. Table S2: The detailed information with regard to differentially expressed genes compared between individuals with pathway and gene ontology annotations. Table S3: Co‐expression network analysis demonstrated genes co‐expressed with EEF1A2 and clustered with EEF1A2 as one functional module. Table S4: Co‐expression network analysis demonstrated genes co‐expressed with ERN2 and clustered with ERN2 as one functional module. Table S5: Sample information  Click here for additional data file
Genes (157): A2M, ABHD11, ADH1B, ADIRF, AGER, ALPL, AOC3, AQP1, AQP5, ATF3, B4GALNT3, BMP2, BPIFB1, BTNL9, C11orf96, C1orf116, C4BPA, CAMK2N1, CAV1, CAVIN2, CCDC120, CCL14, CD24, CDH5, CES1, CIT, CLDN18, CLDN3, CLDN5, CLEC14A, CLEC3B, CLIC6, COMP, CSRNP1, CXCL2, DES, DUSP6, EGR1, EMP2, EPAS1, ERBB2, ERV3-1, F3, FABP4, FAM107A, FCN3, FGG, FHL1, FOSB, FSCN1, G0S2, GPC3, GPX3, GRB7, GRIPAP1, HBA1, HBA2, HBB, HDAC6, HLA-DRB5, HOPX, HSD17B6, ID1, IGFBP2, IGLL5, IL6, INMT, ITGB3, JCHAIN, JUNB, KLF4, KLK5, KLK6, KLK7, KRT14, KRT6A, LAMB3, LAMC2, LAMP3, LGALS4, LLGL2, LRIG3, LRRC32, LTBP4, MAGED2, MAL2, MARCO, MDK, MFAP4, MIEN1, MMP1, MUC5B, MYADM, NAPSA, NR4A1, OTUD5, PCSK1N, PDIA2, PGAP3, PGC, PLAT, PPP1R15A, PPP1R1B, PQBP1, PRAF2, PRB1, PRB2, PRB3, PRB4, PRKCZ, PRR4, PRX, PYCR1, RAMP1, RAMP2, RAMP3, RCC2, RER1, RGS1, ROMO1, RUSF1, S100A2, SCGB1A1, SCGB3A1, SDHB, SEC11C, SFRP2, SFTPA1, SFTPC, SLC2A3, SLC35A2, SLC6A4, SLCO2A1, SOCS3, SPOCK2, SPTBN1, STARD3, SYT8, TAC4, TBX2, TCEA3, TCIM, TFE3, TFF3, THBD, TIMM17B, TMEM100, TNNC1, TNNC2, TRIM48, TSC22D3, TSPAN8, TSR2, UPK3B, VIPR1, VWF, WDR45

Column: TCA-11-2755-s001.xlsx-Supplementary_table_S2-GeneSymbol
Genes (849): AARD, ABCA13, ABCA4, ACADL, ACADSB, ACE2, ACKR1, ACTL8, ADAM12, ADAMDEC1, ADAMTS1, ADAMTS8, ADGRF1, ADH1B, ADH1C, ADH6, ADM, ADRB1, AFF3, AGR3, AGTR2, AGXT, AIF1L, AKR1C2, AKR1C3, ALB, ALDH3A1, ALDOB, ALKAL2, ALOX15B, ALPG, ALPL, AMBP, AMN, ANGPT4, ANKRD1, ANKRD29, ANKS4B, ANLN, ANO5, ANXA10, ANXA8, ANXA8L1, APLP1, APOBEC3B, APOH, AQP2, AQP4, AQP5, AQP6, AQP7, AREG, ARFGEF3, ARHGAP40, ARL2BP, ARSL, ARX, ASB11, ASPG, ASPNAT, ATF3, ATG9B, ATP10B, ATP12A, ATP13A4, ATP1A3, ATP2C2, ATP9A, AURKB, B3GAT1, B3GNT3, B3GNT6, B4GALNT3, B4GALNT4, BARX1, BARX2, BCL2L14, BCO1, BHLHA15, BIRC5, BMAL2, BMP2, BMP3, BMP7, BMPER, BNIP5, BPIFA1, BPIFB1, BPIFB2, BRDT, BTNL9, C11orf96, C19orf33, C1QL2, C1orf116, C2orf72, C4BPA, C4BPB, C5, C6orf15, C6orf58, C8orf34, CA10, CA12, CA4, CA8, CACNA1F, CACNA2D2, CACNB1, CALML5, CAPN9, CAPNS2, CASKIN1, CASP14, CASR, CAV1, CBLC, CCDC120, CCDC190, CCDC198, CCL19, CCL20, CCL21, CCN4, CD19, CD24, CD27, CD5L, CD79A, CDC20, CDCA7, CDCA8, CDH17, CDH26, CDH3, CDH4, CDHR5, CDK6, CDKL2, CDKN2A, CDSN, CDT1, CDX2, CEACAM4, CEACAM7, CELF3, CEMIP, CENPF, CENPM, CENPU, CEP72, CES1, CES3, CFAP126, CFAP157, CFAP95, CFTR, CGB5, CGB8, CHAT, CHGB, CHIT1, CHRM1, CHST9, CILP, CILP2, CIMIP1, CIT, CKMT1A, CLC, CLDN10, CLDN18, CLDN2, CLDN3, CLDN6, CLDN9, CLIC6, CLRN3, CMPK2, CNTN3, CNTN5, CNTNAP2, COCH, COL10A1, COL11A1, COL17A1, COL21A1, COL22A1, COL28A1, COL4A5, COL7A1, COMP, COX8C, CPA6, CPNE5, CPXM1, CPZ, CRABP2, CRISP1, CRLF1, CRTAC1, CSF3, CST5, CST6, CT83, CTAG2, CTHRC1, CTNND2, CTSE, CX3CR1, CXCL13, CXCL14, CXCL2, CXCL3, CXCL5, CXCL6, CXCL8, CXCL9, CYP1A1, CYP24A1, CYP2C18, CYP3A5, CYP4F11, DDC, DDN, DERL3, DGAT2, DIO1, DIO2, DLGAP5, DLK1, DMBT1, DNAH11, DNAI1, DNER, DOC2A, DPEP1, DPP10, DPP6, DRC1, DRC7, DUOX2, DUSP9, EDIL3, EEF1A2, EFHD1, ELF5, ENPP3, ENTREP1, EPHB2, EPN3, EPS8L3, ERAS, EREG, ERN2, ERV3-1, ESPN, F13A1, F3, F5, FABP3, FABP4, FADS6, FAM107A, FAM13A, FAM167A, FAM177A1, FAM3B, FAM3D, FBXL14, FBXL16, FCAMR, FCRL5, FCRLA, FER1L6, FERMT1, FEZF1, FGA, FGB, FGF19, FGG, FGL1, FIBCD1, FOLH1, FOSB, FOXA3, FOXD1, FOXG1, FOXM1, FOXN1, FOXQ1, FREM2, FST, FSTL4, FUT6, GABBR2, GABRA3, GABRP, GALNT14, GAS2L2, GBP6, GDA, GDF10, GDF15, GDF6, GFRA3, GGT6, GGTLC1, GJB2, GJB3, GJB5, GLOD5, GLYATL2, GPA33, GPC3, GPD1, GPM6A, GPR158, GPR160, GPR171, GPR35, GPR37, GPR78, GPRIN2, GPT2, GPX2, GRAMD2A, GRB7, GREM1, GRIA1, GRIK5, GRIN2D, GSDMB, GSDMC, GSTM1, GSTM3, GTSE1, HABP2, HBA2, HBB, HCN1, HEPACAM2, HGD, HHATL, HHIP, HHLA2, HIF3A, HJURP, HLA-DQB2, HLA-G, HMGA2, HMGCS2, HNF1A, HNF4A, HNF4G, HOXB13, HOXB9, HOXC10, HOXC11, HOXC12, HOXC13, HOXD1, HOXD10, HOXD11, HP, HS6ST2, HS6ST3, HSD17B6, HSPB6, HTR2B, HYAL1, IFI27, IFI44L, IFI6, IFIT1, IFITM5, IGF2BP3, IGFL1, IGFL2, IGFN1, IGSF1, IGSF10, IL13RA2, IL6, INA, INMT, IQCN, IQGAP3, IRAK3, IRX1, IRX2, IRX6, ISG15, ITGA11, ITGB3, ITGB6, ITIH5, ITLN1, ITLN2, IVL, IYD, JSRP1, KCND1, KCNJ15, KCNJ16, KCNK17, KCNK3, KCTD8, KDR, KIF18B, KIF1A, KIF20A, KIF26B, KIF2C, KIF4A, KIFC1, KLB, KLK11, KLK5, KLK6, KLK7, KNDC1, KRT14, KRT17, KRT20, KRT23, KRT4, KRT5, KRT6A, KRT6B, KRT6C, KRT75, KRT81, L1CAM, LACTB2, LAMA3, LAMC2, LAMC3, LAMP3, LANCL2, LCN2, LDHC, LDLRAD1, LEMD1, LEPR, LGALS4, LGI3, LGSN, LHFPL4, LHX5, LIF, LMO3, LMTK1, LOC102724971, LOX, LPAR3, LPO, LRATD1, LRIG3, LRRC15, LRRC26, LRRC36, LRRC4, LRRN4, LRRTM1, LY6D, LYPD6B, MACROD2, MAGEA6, MAGIX, MAMDC2, MAP7D2, MAPK15, MCEMP1, MCF2, MEGF11, MEI1, MELK, MELTF, MET, MEX3A, MFAP2, MIEN1, MIOX, MKI67, MLXIPL, MME, MMP1, MMP11, MMP12, MMP13, MMP19, MMP3, MMP7, MMP9, MORN1, MRC1, MRGPRE, MROH2A, MS4A15, MSLN, MUC13, MUC16, MUC21, MUC22, MUC3A, MUC4, MUC5AC, MUC5B, MUC7, MUCL3, MX2, MYBL2, MYOC, MYRF, MYZAP, MZB1, NCAPH, NCCRP1, NCKAP5, NEBL, NEFH, NELL1, NETO1, NEURL1B, NEUROD2, NFS1, NKD1, NKX1-2, NLRP2, NMNAT2, NMRK2, NOMO3, NOS1, NOX1, NPTX2, NR0B2, NR1H4, NR1I2, NR4A3, NRIP3, NRK, NTF4, NUGGC, NUP107, NXF3, OLIG1, ONECUT2, OR4A16, ORM1, ORM2, OVCH2, P2RX5, P2RY6, P3H2, PABPC1L2A, PABPC1L2B, PADI3, PAGE5, PAX7, PAX9, PCDH15, PCDHB2, PCDHB5, PCDHB8, PCDHGB1, PCP4L1, PCSK1N, PCSK2, PDIA2, PDK4, PDX1, PEG10, PGAP3, PGC, PGM5, PHGDH, PI3, PIP, PIWIL3, PKDCC, PKMYT1, PKP1, PLA1A, PLA2G12B, PLA2G2D, PLA2G3, PLAC8, PLCH2, PLEKHS1, PLLP, PLXNB3, PNMT, PNOC, PODXL2, POF1B, PON2, PON3, POPDC3, POTEF, POTEI, POU2AF1, POU2AF2, POU3F2, PPP1R14D, PPP1R1B, PPP4R4, PQBP1, PRAF2, PRAME, PRB1, PRB2, PRB3, PRB4, PRG4, PRH2, PRICKLE3, PRKCZ, PRODH, PROM1, PRR15L, PRR4, PRSS12, PRX, PSPH, PTGS2, PTPN5, PTPRT, PTPRZ1, PWWP3B, PYCR1, RAB3IP, RBP2, REG1A, RGS1, RHPN2, RILP, RIMS4, RMI2, RND1, RNF128, RNF212, RPH3AL, RRAD, RRM2, RSPRY1, RTKN2, S100A2, S100A8, S100A9, S100P, SAA1, SACK1A, SALL1, SCEL, SCGB1A1, SCGB3A1, SCGB3A2, SCN11A, SCN1A, SCTR, SCUBE1, SCUBE2, SDHB, SDR16C5, SELE, SELL, SEMA3A, SEMA4G, SEMA5A, SERPINA1, SERPINA4, SERPINB5, SERPIND1, SERPINE1, SERTM1, SERTM2, SFRP2, SFRP5, SFTPA1, SFTPA2, SFTPB, SFTPC, SFTPD, SHISA3, SHISAL1, SHISAL2B, SIGLEC12, SIGLEC14, SIK1, SIX1, SLC13A5, SLC16A7, SLC16A9, SLC18A3, SLC1A7, SLC25A21, SLC26A9, SLC28A2, SLC29A4, SLC2A3, SLC35A2, SLC35E3, SLC38A3, SLC39A11, SLC41A2, SLC4A11, SLC5A3, SLC5A9, SLC60A1, SLC6A11, SLC6A14, SLC6A19, SLC6A3, SLC6A4, SLC7A10, SMAD6, SMC1B, SMCO1, SMIM24, SMOC1, SNTN, SOCS7, SOST, SOSTDC1, SOX11, SOX14, SOX2, SP5, SPAG17, SPAG4, SPDEF, SPDYC, SPINK1, SPINK5, SPMIP6, SPOCK1, SPOCK3, SPP1, SPSB2, SPTB, SPTSSB, SRCIN1, SRD5A2, SRPK3, SSTR1, SSX1, SSX5, STAC2, STARD3, STC2, STEAP4, STOML3, STRA6, STRA8, STXBP1, SULF1, SULT1C2, SUSD2, SYBU, SYN3, SYNDIG1L, SYT12, SYT13, SYT3, SYT8, SYTL1, TAC4, TBC1D30, TBX18, TBX4, TBXT, TCAP, TCEA3, TCIM, TCN1, TEKT1, TEKT2, TERT, TFAP2A, TFF1, TFF3, TFPI, TFPI2, THBS2, THY1, TIMM17B, TLE2, TM4SF4, TM4SF5, TMEM100, TMEM156, TMEM252, TMEM59L, TMEM82, TMPRSS11E, TMPRSS4, TMPRSS6, TNFRSF17, TNNC1, TNNC2, TNNI2, TNR, TOP2A, TP63, TPSD1, TPX2, TRIM15, TRIM29, TRIM31, TRIM48, TRIM49D1, TRNP1, TROAP, TSPAN1, TSPAN8, TWIST1, TYMS, UBE2C, UBXN10, UCN2, UCN3, UGT1A10, UGT2B7, UHRF1, UPK3B, USH1C, VANGL2, VGLL1, VIL1, VIPR1, VSIG1, VSIG2, VSTM2L, VWA3A, WDR45, WFDC3, WIF1, WNT3A, WNT7A, XDH, XIRP1, XKRX, ZBTB16, ZG16B, ZNF117, ZNF626, ZNF844, ZSCAN10

Column: TCA-11-2755-s001.xlsx-Supplementary_table_S2-GeneID_treat_control
Genes (850): AARD, ABCA13, ABCA4, ACADL, ACADSB, ACE2, ACKR1, ACTL8, ADAM12, ADAMDEC1, ADAMTS1, ADAMTS8, ADGRF1, ADH1B, ADH1C, ADH6, ADM, ADRB1, AFF3, AGR3, AGTR2, AGXT, AIF1L, AKR1C2, AKR1C3, ALB, ALDH3A1, ALDOB, ALKAL2, ALOX15B, ALPG, ALPL, AMBP, AMN, ANGPT4, ANKRD1, ANKRD29, ANKS4B, ANLN, ANO5, ANXA10, ANXA8, ANXA8L1, APLP1, APOBEC3B, APOH, AQP2, AQP4, AQP5, AQP6, AQP7, AREG, ARFGEF3, ARHGAP40, ARL2BP, ARSL, ARX, ASB11, ASPG, ASPNAT, ATF3, ATG9B, ATP10B, ATP12A, ATP13A4, ATP1A3, ATP2C2, ATP9A, AURKB, B3GAT1, B3GNT3, B3GNT6, B4GALNT3, B4GALNT4, BARX1, BARX2, BCL2L14, BCO1, BHLHA15, BIRC5, BMAL2, BMP2, BMP3, BMP7, BMPER, BNIP5, BPIFA1, BPIFB1, BPIFB2, BRDT, BTNL9, C11orf96, C19orf33, C1QL2, C1orf116, C2orf72, C4BPA, C4BPB, C5, C6orf15, C6orf58, C8orf34, CA10, CA12, CA4, CA8, CACNA1F, CACNA2D2, CACNB1, CALML5, CAPN9, CAPNS2, CASKIN1, CASP14, CASR, CAV1, CBLC, CCDC120, CCDC190, CCDC198, CCL19, CCL20, CCL21, CCN4, CD19, CD24, CD27, CD5L, CD79A, CDC20, CDCA7, CDCA8, CDH17, CDH26, CDH3, CDH4, CDHR5, CDK6, CDKL2, CDKN2A, CDSN, CDT1, CDX2, CEACAM4, CEACAM7, CELF3, CEMIP, CENPF, CENPM, CENPU, CEP72, CES1, CES3, CFAP126, CFAP157, CFAP95, CFTR, CGB3, CGB5, CGB8, CHAT, CHD9NB, CHGB, CHIT1, CHRM1, CHST9, CILP, CILP2, CIMIP1, CIT, CKMT1A, CLC, CLDN10, CLDN18, CLDN2, CLDN3, CLDN6, CLDN9, CLIC6, CLRN3, CMPK2, CNTN3, CNTN5, CNTNAP2, COCH, COL10A1, COL11A1, COL17A1, COL21A1, COL22A1, COL28A1, COL4A5, COL7A1, COMP, COX8C, CPA6, CPNE5, CPXM1, CPZ, CRABP2, CRISP1, CRLF1, CRTAC1, CSF3, CST5, CST6, CT83, CTAG2, CTHRC1, CTNND2, CTSE, CX3CR1, CXCL13, CXCL14, CXCL2, CXCL3, CXCL5, CXCL6, CXCL8, CXCL9, CYP1A1, CYP24A1, CYP2C18, CYP3A5, CYP4F11, DDC, DDN, DERL3, DGAT2, DIO1, DIO2, DLGAP5, DLK1, DMBT1, DNAH11, DNAI1, DNER, DOC2A, DPEP1, DPP10, DPP6, DRC1, DRC7, DUOX2, DUSP9, EDIL3, EEF1A2, EFHD1, ELF5, ENPP3, ENTREP1, EPHB2, EPN3, EPS8L3, ERAS, EREG, ERN2, ERV3-1, ESPN, F13A1, F3, F5, FABP3, FABP4, FADS6, FAM107A, FAM13A, FAM167A, FAM177A1, FAM3B, FAM3D, FBXL14, FBXL16, FCAMR, FCRL5, FCRLA, FER1L6, FERMT1, FEZF1, FGA, FGB, FGF19, FGG, FGL1, FIBCD1, FOLH1, FOSB, FOXA3, FOXD1, FOXG1, FOXM1, FOXN1, FOXQ1, FREM2, FST, FSTL4, FUT6, GABBR2, GABRA3, GABRP, GALNT14, GAS2L2, GBP6, GDA, GDF10, GDF15, GDF6, GFRA3, GGT6, GGTLC1, GJB2, GJB3, GJB5, GLOD5, GLYATL2, GPA33, GPC3, GPD1, GPM6A, GPR158, GPR160, GPR171, GPR35, GPR37, GPR78, GPRIN2, GPT2, GPX2, GRAMD2A, GRB7, GREM1, GRIA1, GRIK5, GRIN2D, GSDMB, GSDMC, GSTM1, GSTM3, GTSE1, HABP2, HBA2, HBB, HCN1, HEPACAM2, HGD, HHATL, HHIP, HHLA2, HIF3A, HJURP, HLA-DQB2, HLA-G, HMGA2, HMGCS2, HNF1A, HNF4A, HNF4G, HOXB13, HOXB9, HOXC10, HOXC11, HOXC12, HOXC13, HOXD1, HOXD10, HOXD11, HP, HS6ST2, HS6ST3, HSD17B6, HSPB6, HTR2B, HYAL1, IFI27, IFI44L, IFI6, IFIT1, IFITM5, IGF2BP3, IGFL1, IGFL2, IGFN1, IGSF1, IGSF10, IL13RA2, IL6, INA, INMT, IQCN, IQGAP3, IRAK3, IRX1, IRX2, IRX6, ISG15, ITGA11, ITGB3, ITGB6, ITIH5, ITLN1, ITLN2, IVL, IYD, JSRP1, KCND1, KCNJ15, KCNJ16, KCNK17, KCNK3, KCTD8, KDR, KIF18B, KIF1A, KIF20A, KIF26B, KIF2C, KIF4A, KIFC1, KLB, KLK11, KLK5, KLK6, KLK7, KNDC1, KRT14, KRT17, KRT20, KRT23, KRT4, KRT5, KRT6A, KRT6B, KRT6C, KRT75, KRT81, L1CAM, LACTB2, LAMA3, LAMC2, LAMC3, LAMP3, LANCL2, LCN2, LDHC, LDLRAD1, LEMD1, LEPR, LGALS4, LGI3, LGSN, LHFPL4, LHX5, LIF, LMO3, LMTK1, LOC102724428, LOX, LPAR3, LPO, LRATD1, LRIG3, LRRC15, LRRC26, LRRC36, LRRC4, LRRN4, LRRTM1, LY6D, LYPD6B, MACROD2, MAGEA6, MAGIX, MAMDC2, MAP7D2, MAPK15, MCEMP1, MCF2, MEGF11, MEI1, MELK, MELTF, MET, MEX3A, MFAP2, MIEN1, MIOX, MKI67, MLXIPL, MME, MMP1, MMP11, MMP12, MMP13, MMP19, MMP3, MMP7, MMP9, MORN1, MRC1, MRGPRE, MROH2A, MS4A15, MSLN, MUC13, MUC16, MUC21, MUC22, MUC3A, MUC4, MUC5AC, MUC5B, MUC7, MUCL3, MX2, MYBL2, MYOC, MYRF, MYZAP, MZB1, NCAPH, NCCRP1, NCKAP5, NEBL, NEFH, NELL1, NETO1, NEURL1B, NEUROD2, NFS1, NKD1, NKX1-2, NLRP2, NMNAT2, NMRK2, NOMO3, NOS1, NOX1, NPTX2, NR0B2, NR1H4, NR1I2, NR4A3, NRIP3, NRK, NTF4, NUGGC, NUP107, NXF3, OLIG1, ONECUT2, OR4A16, ORM1, ORM2, OVCH2, P2RX5, P2RY6, P3H2, PABPC1L2A, PABPC1L2B, PADI3, PAGE5, PAX7, PAX9, PCDH15, PCDHB2, PCDHB5, PCDHB8, PCDHGB1, PCP4L1, PCSK1N, PCSK2, PDIA2, PDK4, PDX1, PEG10, PGAP3, PGC, PGM5, PHGDH, PI3, PIP, PIWIL3, PKDCC, PKMYT1, PKP1, PLA1A, PLA2G12B, PLA2G2D, PLA2G3, PLAC8, PLCH2, PLEKHS1, PLLP, PLXNB3, PNMT, PNOC, PODXL2, POF1B, PON2, PON3, POPDC3, POTEF, POTEI, POU2AF1, POU2AF2, POU3F2, PPP1R14D, PPP1R1B, PPP4R4, PQBP1, PRAF2, PRAME, PRB1, PRB2, PRB3, PRB4, PRG4, PRH2, PRICKLE3, PRKCZ, PRODH, PROM1, PRR15L, PRR4, PRSS12, PRX, PSPH, PTGS2, PTPN5, PTPRT, PTPRZ1, PWWP3B, PYCR1, RAB3IP, RBP2, REG1A, RGS1, RHPN2, RILP, RIMS4, RMI2, RND1, RNF128, RNF212, RPH3AL, RRAD, RRM2, RSPRY1, RTKN2, S100A2, S100A8, S100A9, S100P, SAA1, SACK1A, SALL1, SCEL, SCGB1A1, SCGB3A1, SCGB3A2, SCN11A, SCN1A, SCTR, SCUBE1, SCUBE2, SDHB, SDR16C5, SELE, SELL, SEMA3A, SEMA4G, SEMA5A, SERPINA1, SERPINA4, SERPINB5, SERPIND1, SERPINE1, SERTM1, SERTM2, SFRP2, SFRP5, SFTPA1, SFTPA2, SFTPB, SFTPC, SFTPD, SHISA3, SHISAL1, SHISAL2B, SIGLEC12, SIGLEC14, SIK1, SIX1, SLC13A5, SLC16A7, SLC16A9, SLC18A3, SLC1A7, SLC25A21, SLC26A9, SLC28A2, SLC29A4, SLC2A3, SLC35A2, SLC35E3, SLC38A3, SLC39A11, SLC41A2, SLC4A11, SLC5A3, SLC5A9, SLC60A1, SLC6A11, SLC6A14, SLC6A19, SLC6A3, SLC6A4, SLC7A10, SMAD6, SMC1B, SMCO1, SMIM24, SMOC1, SNTN, SOCS7, SOST, SOSTDC1, SOX11, SOX14, SOX2, SP5, SPAG17, SPAG4, SPDEF, SPDYC, SPINK1, SPINK5, SPMIP6, SPOCK1, SPOCK3, SPP1, SPSB2, SPTB, SPTSSB, SRCIN1, SRD5A2, SRPK3, SSTR1, SSX1, SSX5, STAC2, STARD3, STC2, STEAP4, STOML3, STRA6, STRA8, STXBP1, SULF1, SULT1C2, SUSD2, SYBU, SYN3, SYNDIG1L, SYT12, SYT13, SYT3, SYT8, SYTL1, TAC4, TBC1D30, TBX18, TBX4, TBXT, TCAP, TCEA3, TCIM, TCN1, TEKT1, TEKT2, TERT, TFAP2A, TFF1, TFF3, TFPI, TFPI2, THBS2, THY1, TIMM17B, TLE2, TM4SF4, TM4SF5, TMEM100, TMEM156, TMEM252, TMEM59L, TMEM82, TMPRSS11E, TMPRSS4, TMPRSS6, TNFRSF17, TNNC1, TNNC2, TNNI2, TNR, TOP2A, TP63, TPSD1, TPX2, TRIM15, TRIM29, TRIM31, TRIM48, TRIM49D1, TRNP1, TROAP, TSPAN1, TSPAN8, TWIST1, TYMS, UBE2C, UBXN10, UCN2, UCN3, UGT1A10, UGT2B7, UHRF1, UPK3B, USH1C, VANGL2, VGLL1, VIL1, VIPR1, VSIG1, VSIG2, VSTM2L, VWA3A, WDR45, WFDC3, WIF1, WNT3A, WNT7A, XDH, XIRP1, XKRX, ZBTB16, ZG16B, ZNF626, ZNF844, ZSCAN10

Column: TCA-11-2755-s001.xlsx-Supplementary_table_S3-GeneID
Genes (93): AARD, AGR3, AIF1L, ALB, ANO5, ARX, ASB11, ASPNAT, B4GALNT4, BIRC5, CACNB1, CASKIN1, CCDC190, CDSN, CELF3, CHAT, CHST9, CILP2, CIMIP1, CLDN9, CNTN3, CNTN5, COMP, CTAG2, DIO1, DNAH11, DOC2A, EDIL3, EEF1A2, EFHD1, ERV3-1, FABP3, FAM13A, FBXL16, FOXN1, FST, GABRA3, GJB1, GPR158, GRIK5, HOXD1, IVL, KCNK17, LACTB2, LDHC, LHFPL4, LRATD1, MAP7D2, MEGF10, MET, MUC21, MUC22, NCCRP1, NEFH, NOMO3, OLIG1, P3H2, PAX7, PGM5, POTEF, PPP4R4, RILP, RPH3AL, RRAD, SCGB3A2, SDR16C5, SFRP2, SIX1, SLC18A3, SLC1A7, SLC28A2, SLC29A4, SLC39A11, SLC5A3, SLC7A10, SMC1B, SMOC1, SNTN, SOCS7, SPINK1, SPOCK1, SPTB, SRCIN1, STAC2, STEAP4, STRA8, SYBU, TMEM252, TNNC2, TOP2A, UCN3, ZNF626, ZNF844

Column: TCA-11-2755-s001.xlsx-Supplementary_table_S3-GeneSymbol
Genes (94): AARD, AGR3, AIF1L, ALB, ANO5, ARX, ASB11, ASPNAT, B4GALNT4, BIRC5, CACNB1, CASKIN1, CCDC190, CDSN, CELF3, CHAT, CHST9, CILP2, CIMIP1, CLDN9, CNTN3, CNTN5, COMP, CTAG2, DIO1, DNAH11, DOC2A, EDIL3, EEF1A2, EFHD1, ERV3-1, FABP3, FAM13A, FBXL16, FOXN1, FST, GABRA3, GJB1, GPR158, GRIK5, HOXD1, IVL, KCNK17, LACTB2, LDHC, LHFPL4, LRATD1, MAP7D2, MEGF10, MET, MUC21, MUC22, NCCRP1, NEFH, NOMO3, OLIG1, P3H2, PAX7, PGM5, POTEF, PPP4R4, RILP, RPH3AL, RRAD, SCGB3A2, SDR16C5, SFRP2, SIX1, SLC18A3, SLC1A7, SLC28A2, SLC29A4, SLC39A11, SLC5A3, SLC7A10, SMC1B, SMOC1, SNTN, SOCS7, SPINK1, SPOCK1, SPTB, SRCIN1, STAC2, STEAP4, STRA8, SYBU, TMEM252, TNNC2, TOP2A, UCN3, ZNF117, ZNF626, ZNF844

Column: TCA-11-2755-s001.xlsx-Supplementary_table_S4-GeneID
Genes (88): AGXT, AMN, AQP2, AQP5, AQP6, ARHGAP40, ATG9B, BPIFA1, BPIFB1, BPIFB2, C1QL2, C6orf58, CACNA1F, CAPNS2, CCDC120, CDCA7, CLDN10, CLDN2, CTSE, DMBT1, ELF5, ENPP3, ERAS, ERN2, GLOD5, GSDMB, GSDMC, HAND1, HHATL, HMGA2, HP, HS6ST3, IFI27, IRX2, KCND1, LANCL2, LPO, LRRTM1, LY6D, MAGIX, MIOX, MLXIPL, MRGPRE, MROH2A, MUC4, MUC5AC, MUC5B, MUC7, NMRK2, NUP107, ONECUT2, PCSK1N, PI3, PIP, PLA2G3, PQBP1, PRAF2, PRB1, PRB2, PRB3, PRB4, PRH2, PRICKLE3, PRODH, PRR4, RAB3IP, RNF223, SCGB3A1, SERPINA1, SFTPA2, SHISAL2B, SLC35A2, SLC35E3, SOX2, SP5, SPDEF, SPINK5, SPSB2, SULT1C2, SYTL1, TBC1D30, TFF1, TFF3, TIMM17B, UGT2B7, WDR45, WFDC3, ZG16B

Column: TCA-11-2755.nxml--Gene
Caption: Collectively, 78 360 **2**  Top 10 genes of differentially expressed genes (DEGs)KRT6ASLC6A4FGGLGALS4TMEM100CLDN18KRT14ITGB3AGERBMP2KLK7KLK6ENSG00000214546.3PRR4PDIA2PRB2TRIM48PRB3PRB1PRB4
Genes (19): AGER, BMP2, CLDN18, FGG, ITGB3, KLK6, KLK7, KRT14, KRT6A, LGALS4, PDIA2, PRB1, PRB2, PRB3, PRB4, PRR4, SLC6A4, TMEM100, TRIM48
